Gene lists read by software from the paper's tables and supplementary files (Rummagene). Names were converted to human gene symbols, whatever the organism studied; row order is not kept.

Genes (318): AADAC ACKR3 ACSL4 ACTC1 ACTG1 ADAMTS6 AGR3 AGT AHCY AHSG AIF1L AKR1C1 ALB ALDH7A1 ALDOB AMBP ANG ANGPTL3 ANXA3 APOC3 APOH AREG ARG1 ARID5B ARIH1 ARL4A ARPC5 ASGR2 ATG3 ATP1B1 B2M BCHE BDH2 BEX1 BEX5 BHLHE40 C3 CALD1 CALU CANX CAV1 CCL20 CCNB1 CCT6A CD24 CD9 CDK4 CDKN1A CDKN1C CENPA CFB CFH CFHR1 CFI CFL1 CHI3L1 CHST12 CIAO2A CIRBP CLDN18 CNN3 CNOT7 COL14A1 COL17A1 COL1A1 COL3A1 COL5A1 COMMD8 COMMD9 COMT COXFA4L3 CPA2 CPSF3 CPT1A CRLS1 CST3 CST4 CTSV CXCL12 CXCL17 CXCL5 CYB5A CYSTM1 DAZAP2 DCN DDIT3 DEFB1 DEPP1 DEPTOR DHRS7 DIO3 DPPA3 DPYSL3 EDARADD EDNRA EIF4EBP2 EMP2 EMP3 ENO1 ERBB4 ERCC1 ERO1A ERP44 FABP1 FAM20B FCGRT FGB FGG FGL1 FOS FXYD3 FXYD5 G0S2 GADD45A GALNT2 GC GDF15 GINS2 GLT8D1 GPI GPRC5A GPS1 GPX7 GSTK1 GSTO1 GUSB H4C3 H4C9 HACD1 HADHB HAMP HGD HHEX HIGD1A HMGA1 HMGB2 HMGCL HNRNPA2B1 HP HPX HSD3B1 HSP90B1 HSPA5 HSPB1 ID1 ID3 IER3IP1 IFI16 IFITM1 IFITM3 IGF1R IGF2 ITGB6 ITIH1 KDM5C KLB KLK6 KLK8 KNG1 LAPTM4A LBP LDHA LEAP2 LIPC LMAN1 LRRC75A LSM12 LUM LUZP1 MANBA MED12L MMP2 MRNIP MST1 MT-ATP6 MT-CO1 MT-CO3 MT-CYB MT-ND4 MT-ND5 MT-ND6 MTPAP MYO9A NCAPG2 NDRG1 NFIL3 NID1 NNMT NQO1 NR2F2 NREP NRP2 NTS OLFML3 ORM2 OS9 P4HA1 P4HA2 P4HB PCSK5 PDCD4 PDE4DIP PDGFRA PDLIM7 PEX2 PFN1 PGD PHACTR2 PLA2G2A PLD3 PLG PLIN2 PLP2 PLTP PNRC2 POLR2E PON2 POSTN PPP1R3C PRR15L PRSS23 PSMA2 PSMC3 PTN PTRHD1 RBFA RBM3 RBM4 RBP2 RGN ROCK1 RPLP0 RPS27L RRBP1 RRP7A RTN4 RUVBL1 S100A3 S100A4 SAA1 SAA2 SAA4 SAT1 SEC23A SELENOS SEMA3E SEMA5A SERINC2 SERPINA1 SERPINA3 SERPINA4 SERPINA6 SERPINA7 SERPINB6 SERPINB9 SERPIND1 SERPINH1 SFRP2 SIL1 SLC1A3 SLC25A6 SLC35F2 SLC38A3 SLC7A8 SLN SMARCA1 SMC3 SMDT1 SOCS3 SPARC SPOCK2 SSBP2 SSR1 ST8SIA4 STMN1 STRADB SULF1 TAC3 TF TFG TGM2 TIMP1 TK1 TLE1 TM4SF4 TM4SF5 TMED10 TMED3 TMEM176A TMEM176B TMEM208 TMEM59 TMEM88 TMPO TMSB15B TMSB4Y TNNT2 TPM3 TPM4 TRA2B TRIM38 TRPM6 TSPAN8 TTC39C TUBA1A TUBB4A TXNIP UBA5 UBD VAT1 VCAN VEZF1 VKORC1 WARS1 WDR77 WRAP53 YPEL5 ZG16
Column: 41598_2022_9119_MOESM1_ESM.docx-0-gene
Caption: 39 °C for 24 h (p < 0.01, n = 3, Fig. 2B, and **S1**)  Supplementary Information

Paper: PMC8956733
